Paper: PMC5778352 (part 2 of 2)
Gene lists read by software from the paper's tables and supplementary files (Rummagene). Names were converted to human gene symbols, whatever the organism studied; row order is not kept.

Column: NIHMS882628-supplement-supp2.xls-Downreg-in-Both-Unnamed_1
Caption: expressed between hiPSC derived from CD34+ hematopoietic cells (iNC-01) and PBMC is shown in **Supplementary Table 2 (a–f)**
Genes (122): ACTN1 ALDOA ANXA1 ANXA2 ANXA4 AP1G1 AP1M1 ARF1 ARL6IP5 ARPC3 ARPC4 ARPC5 BID BIN2 CAP1 CAPZB CAVIN2 CCL5 CD36 CD47 CD9 CDC42 CLIC1 COMT COPE COPG1 COTL1 CRKL CSK CTSG CYP21A2 DBNL DECR1 DEFA1 DLD DUS3L EFHD2 EHD1 EHD3 F11R F13A1 FERMT3 FHOD1 FLII FLNA G6PD GNAI2 GNAQ GNAZ GP1BA GP1BB GP5 GP9 GPX4 GRB2 HADHB HBB HBD HBE1 HBG1 HINT2 HK1 HPRT1 HPSE HSPA8 HSPB1 ILK INF2 LDHA LIMS1 LIMS2 LRCH4 LTBP1 LYN MANF MGLL MMRN1 MNDA MOB1A MVP MYH9 NAGK P4HB PARVB PECAM1 PGK1 PGM1 PLEK PPBP PPIB PRUNE1 PSME1 PTPRC PYGB PYGL RAB10 RAB18 RAB32 RAB6A RAB6B RAB7A RAP2B RASA3 RHOG SCN2A SPAG1 SRC STK4 STOM STX11 SULT1A1 SULT1A2 TLN1 TLN2 TMOD3 TPM4 TWF2 VASP VDAC3 VWF WDR1 ZYX

Column: NIHMS882628-supplement-supp6.xlsx-markers-ided-in-ONLY-1-replica-Unnamed_1
Caption: proteins commonly up-regulated in both hiPSCs vs. their parental somatic cells is summarized in **Supplementary Table 6 (a & b)**
Genes (368): AAAS AATF ABCD2 ABCE1 ACAA1 ADAR ADD1 AGPS AHCY AIFM1 AIMP1 ALDH18A1 ALDOB AP2A1 AP3D1 APOE ARL3 ASNS ATP5ME ATP5PO ATXN10 BAX BCAS2 BCCIP BDH2 BOP1 BTAF1 BTF3 BUB3 BZW1 CALB1 CARM1 CASP3 CBR1 CBX3 CBX5 CCAR1 CCS CD2AP CDC37 CDC5L CDK1 CDK17 CDK2 CDK3 CENPH CENPV CHD4 CHID1 CIAO2B CIRBP CISD2 CLU CNDP2 CNN2 CNN3 CNPY2 COPS4 COX5A CPSF1 CPSF3 CPSF6 CSDE1 CSE1L CSNK2B CSRP2 CSTF2 CSTF3 CTBP2 CUL3 CUTA CYB5A DCAF7 DDB1 DDX17 DDX18 DDX23 DDX27 DDX3X DDX46 DDX47 DDX5 DDX50 DFFA DHFR DHX36 DHX9 DKC1 DPM1 DPP3 DPPA4 DPYS DUT EBNA1BP2 ECPAS EEF1A1 EEF1B2 EEF1D EEF1G EEF2 EIF1 EIF1B EIF2A EIF3C EIF3D EIF3E EIF3G EIF3H EIF3I EIF3J EIF3K ELAVL1 ENAH EPCAM EPN1 ERP29 ESRP1 FABP5 FAS FBLL1 FKBP5 FKBP8 FLNB FUBP3 FUS G3BP1 G3BP2 GALK1 GAR1 GBF1 GFPT2 GLDC GLOD4 GLRX3 GNL3 GOLM1 GPC4 GPD2 GRSF1 GRWD1 GSPT2 GSTP1 GTPBP4 H1-10 H2AC25 H2AZ2 HDAC2 HDGF HK2 HMGA1 HMGB1 HMGB2 HMGB3 HNRNPC HNRNPL HNRNPR HSD17B10 HSP90AB1 HSPA8 HSPB8 IDE IDI1 IL3RA IMMT IPO4 IPO5 ISYNA1 ITM2C KDM1A KIF11 KIF1A KIF2C KIF5C KPNB1 LAS1L LASP1 LETM1 LGMN LIN7C LSM6 LYAR MAGOHB MAK16 MCMBP MDN1 MFGE8 MGST1 MRE11 MRTO4 MTA1 MTAP NAA10 NAA15 NACA NAMPT NAT10 NCBP1 NHP2 NMT1 NOLC1 NOP2 NSA2 NSDHL NUBP2 NUCB1 NUDC NUDT5 NUP35 NUP43 NUP50 NXN OAT OLA1 OPA1 OTUB1 OXSR1 PABPC3 PABPC4 PARP1 PAWR PBDC1 PCCB PCNA PCNP PDCD11 PDCD4 PDCD5 PDCL3 PDIA6 PFDN2 PFDN5 PGAM1 PGAM5 PGM2 PLCB3 PLD3 PLK1 PMM2 PODXL POLR1C POLR2B PPID PPIL3 PPM1G PPP4C PPP5C PRDX1 PRDX4 PSMD6 PSMG1 PSMG2 PTBP2 PTBP3 PTH2 PTPA PUS7 PWP2 RAB12 RAB30 RAB34 RAB37 RAB3B RAB3C RAB4B RABL6 RAD21 RAD50 RALA RBM17 RBM25 RBM28 RBM4B RBMX RBP2 RCC1 RCN2 RFC2 RFC3 RFC4 RGS11 RIDA RRM1 RRP12 RRS1 SAFB2 SALL2 SALL4 SAMM50 SARNP SART3 SCRIB SEC63 SELENOF SET SHPK SKIC8 SLIRP SMARCB1 SMC1A SMC3 SNRPD1 SNRPD2 SNRPD3 SNX12 SNX2 SPTBN1 SRP14 SRP54 SRP68 SRSF1 SRSF2 SRSF4 SRSF5 SRSF7 SRSF9 SSBP1 STIP1 STK25 STK26 STMN2 STRAP STX8 SUGT1 SUMO4 SYAP1 TACC3 TACO1 TBCA TBCB TFRC THOC6 TIA1 TIAL1 TIMM13 TJP2 TKT TMX1 TMX2 TNPO1 TNPO3 TRA2B TRAP1 TRMT1 TRRAP TSFM TSR1 TTC1 TXNL1 U2AF1 U2SURP UBA1 UBE2C UBE2K UBE2O UBE2S UBTF UMPS UQCRC1 USO1 UTP3 VDAC1 VDAC2 WDR12 WDR74 WDR77 XRCC5 XRCC6 XRN2

Column: NIHMS882628-supplement-supp5.xls-Upreg-Biol-1-Unnamed_1
Caption: The list of proteins differentially expressed between iNC-01 and SB5-MP1 is shown in **Supplementary Table 5 (a–f)**
Genes (63): AGPS AIFM1 ALDH2 APEH ARL3 BANF1 CCN6 CDK1 CDK17 CHD4 CHMP5 CKAP5 COPS4 COX5B CPNE3 DCTN4 DLD EIF3E ESRP1 G6PD GIGYF2 GPX4 H1-10 HCFC1 HEXB IST1 LMAN2 MAML3 MFGE8 MTA1 NQO2 NUP35 NUP88 OXSR1 PABPC5 PAWR PBDC1 PGM1 PLIN3 PNMA1 PPT1 PREP PSME1 PSME2 PTPA PYM1 RALA RFC2 RHOT2 SEC13 SLIRP STIP1 STK24 STK25 STOM SUMO2 SUMO3 TCEA1 TENT5D TMOD3 TPD52 TPM4 UBE2M

Column: NIHMS882628-supplement-supp5.xls-Downreg-Biol-1-Unnamed_1
Caption: The list of proteins differentially expressed between iNC-01 and SB5-MP1 is shown in **Supplementary Table 5 (a–f)**
Genes (394): AATF ABCD2 ABCE1 ABCF1 ACAA1 ACACA ACLY ACOT7 ACTN1 ACTN4 ADH7 AGK AHCY AIMP2 ALDH18A1 ALDOA ANXA1 ANXA2 ANXA3 ANXA5 AP2A1 AP3M1 APEX1 APOE ARPC2 ATG3 ATP5PD ATP5PO BCAS2 BUB3 C1QBP CALD1 CALR CALU CAP1 CAPZB CBR1 CBS CBX3 CBX5 CCDC6 CCT6A CDC37 CDC42 CDC5L CENPV CHP1 CISD2 CLIC1 CNBP CNDP2 CNN2 CNN3 CNPY2 COPA COPB1 COPB2 COPS8 COPZ1 CPSF6 CRK CSNK2B CSRP2 CSTF3 CTBP2 CYCS DAD1 DCTN2 DDB1 DDOST DDX1 DDX17 DDX18 DDX21 DDX27 DDX3X DDX47 DDX5 DDX6 DEK DFFA DHCR7 DHRS1 DHX15 DHX9 DKC1 DNM1L DPP3 DPPA4 DRG1 DSG2 DUT ECPAS EEF1B2 EEF1D EEF1G EEF2 EIF3A EIF3B EIF3C EIF3D EIF3F EIF3G EIF3I EIF3K EIF3L ELAVL1 EMC7 ENAH EPCAM EPN1 ERP29 ERP44 ESYT1 EWSR1 F11R FABP5 FADS2 FAS FBLL1 FKBP2 FKBP4 FLNA FLNB FLNC FSCN1 FUS G3BP1 GANAB GMFB GMPPA GNA13 GNAI1 GNAI3 GNAO1 GNAS GNAT2 GNL3 GPC4 GPX1 GPX7 GRHPR GRSF1 GRWD1 H2AZ2 HADHA HBG2 HDAC2 HEBP2 HK1 HMGB1 HMGB3 HMOX1 HNRNPF HNRNPK HNRNPL HNRNPM HNRNPU HSD17B10 HSPA5 HSPA9 HYOU1 IDI1 IL3RA ILF2 ILF3 IMMT IPO5 IPO7 ISYNA1 ITM2B ITM2C JPT1 KHSRP KPNB1 KRT7 KRT8 LASP1 LDHA LGMN LMNB1 LOC102724197 LSM3 MAP4 MATR3 MCM3 MCM4 MCM6 MCM7 MDN1 MGST1 MRTO4 MSH2 MSH6 MT-CO2 MTAP MYH9 MYL6 NAA10 NAT10 NCBP1 NEFH NEFL NEFM NFYB NHP2 NME1 NME2 NMT1 NOL6 NOMO1 NOMO2 NOMO3 NONO NOP56 NOP58 NRDC NSDHL NSUN2 NUCB1 NUDC NUDT21 NUP43 NUP93 OAT OCLN OSTF1 OTUB1 P2RY1 P4HB PA2G4 PABPC1 PABPC4 PARK7 PARP1 PCBP2 PCNA PDCD11 PDCD5 PDIA3 PDIA4 PDIA6 PDYN PEBP1 PELP1 PFDN4 PFDN5 PGM2 PHB1 PHB2 PLD3 PLIN2 POLR1G POLR2B POLR2C PPIA PPIB PPP1CA PPP1CB PPP2R1A PRDX3 PRDX4 PRKDC PRMT1 PRPF19 PRPS1L1 PSMD2 PSMD3 PSMD9 PSME3 PSPC1 PTBP1 PTBP2 PTK7 PUF60 PYCR2 RAB34 RAB5C RAB7A RAB9A RAC1 RAC2 RAC3 RAD21 RAN RAP1A RAP1B RBBP4 RBM14 RBM39 RBM4B RBMX RBP2 RBPJ RCC2 RCL1 RCN1 RCN2 RDH11 RFC4 RGS11 RHOB RPL14 RPN1 RPN2 RPP38 RRBP1 RRM1 RRS1 RTCB SAFB SALL2 SALL4 SAR1B SEC63 SF3A1 SF3A3 SF3B1 SF3B2 SF3B3 SFPQ SMC3 SNRPD1 SNRPD2 SNRPD3 SNX12 SNX3 SPG21 SPTBN1 SRP19 SRPRB SRRM1 SRRT SRSF1 SRSF2 SRSF3 SRSF7 SSBP1 SSRP1 STAT3 STAU1 STRAP SUGT1 SURF6 SYAP1 SYK SYT4 TACC3 TAF15 TBL3 TEX10 TFRC THOC6 TIMM13 TJP2 TKT TLN1 TNPO1 TOP1 TOP2A TPM1 TPM3 TPP2 TRAP1 TRIM28 TSR1 TTC23 TUFM TXNL1 TXNRD1 U2SURP UBE2I UBE2O UBE2S UBR7 UCHL3 UFM1 UGDH UHRF1 UPF1 UQCRC2 USO1 VASP VAT1 VDAC1 VDAC2 VDAC3 VPS35 WDR12 WDR77 XPO1 XPO5 XRCC5 XRCC6

Column: NIHMS882628-supplement-supp5.xls-Upreg-Biol-2-Unnamed_1
Caption: The list of proteins differentially expressed between iNC-01 and SB5-MP1 is shown in **Supplementary Table 5 (a–f)**
Genes (434): AACS AAMP AASS AATF ACACA ACLY ACTN1 ADH5 ADRM1 AHCY AHSA1 AIDA AIP ALDOA ALDOC ANXA1 ANXA2 ANXA3 AP1G1 AP1M1 AP1M2 AP2M1 AP3D1 APEX1 API5 APOE ARFGEF1 ARIH2 ARL2 ARMC1 ARMC8 ARPC3 ARPC5 ASNS ASPH ATG3 ATOX1 ATP5MG ATP5MK ATP6V1D ATXN10 BAG5 BANF1 BCAM BCAS2 BID BLMH BLOC1S1 BLVRB BMS1 BOLA2 BOP1 BRD7 BTF3 C1QBP CAND1 CBR1 CBS CBX5 CCDC6 CD276 CD9 CDK1 CDK4 CDV3 CEBPZ CENPV CFDP1 CGNL1 CHMP5 CKAP5 CLIC4 CLPX CMC1 CMC2 CNDP2 CNOT7 CNPY2 COA4 COPB1 COPE COPG1 CRK CRKL CSE1L CSN2 CSTF3 CTBP2 CUL3 CWC27 DCTN1 DCUN1D5 DDOST DDX10 DDX18 DDX21 DDX24 DDX27 DDX3X DDX42 DDX50 DDX52 DDX54 DDX56 DEK DHX15 DHX30 DKC1 DLD DNMT1 DRG1 DRG2 DTD1 EBNA1BP2 ECH1 ECI2 EIF1 EIF1B EIF3C EIF3D EIF3E EIF3G EIF3H EIF3K ELOC EMC3 EMD ENAH EPN1 EXOC5 F11R FABP5 FADS2 FAF2 FBLL1 FDPS FLII FLNB FXR1 GALK1 GCN1 GCSH GFM1 GFPT2 GIPC1 GMDS GNAI1 GNAI3 GNAO1 GNAQ GNL3 GNL3L GPX1 GPX4 GRB2 GRSF1 HBS1L HCCS HCFC1 HDAC1 HEBP1 HELLS HINT1 HIP1 HK1 HMGB1 HMGB2 HMGB3 HMOX1 HNRNPC HNRNPR HPRT1 HSD17B10 HSPA5 HSPB1 IDI1 IGBP1 IPO11 IPO7 ISOC1 IST1 ITM2C JPT1 KIFBP KRR1 LAMC1 LARP4 LBR LCK LEMD3 LMAN2 LMNB1 LRRC1 LSM2 LUC7L MACF1 MANF MAP4 MBD3 MCL1 MCM4 MDN1 MEMO1 MFGE8 MGST1 MOB1A MOB1B MRGBP MRTO4 MTPN MTX2 MYCBP MYEF2 MYG1 MYH10 MYO1C NAA10 NAA38 NAA50 NAGK NAMPT NCBP1 NCLN NFU1 NIT2 NOC2L NONO NPLOC4 NQO2 NSA2 NTPCR NUCB1 NUP37 NUP43 NUP54 NUP62 NUP85 NUP93 NUP98 NXF1 OLA1 OPA1 OTUB1 P3H1 PA2G4 PARN PAWR PCBP4 PDCD11 PDIA3 PDPR PFDN5 PGM1 PGM2 PGM3 PHB1 PHB2 PHGDH PIN1 PLCB3 PLEC PLPBP PLRG1 PMM2 PMPCB PMVK POLR1C POLR2B PPIA PPIL4 PPM1G PPME1 PPP1R12A PPP1R3A PPP2R1A PPP4C PPP5C PRDX4 PRDX6 PRKDC PRKRA PRPF19 PRPF3 PRPS1 PRPS1L1 PRPS2 PSIP1 PSMD3 PSMD4 PSMD8 PSMG1 PTBP2 PTGIS PWP2 PYGL PYM1 QDPR QKI RAB14 RAB34 RAB6A RAB9A RAC1 RAC2 RBBP7 RBM14 RBM39 RBM4 RBM42 RBM4B RBM8A RBPMS RCN2 RCN3 RFC4 RHOB RHOG RIF1 RNF20 RNF40 RPAP3 RPF2 RPN2 RPP30 RRAS2 RRM1 RRP1 RRS1 RTF1 RWDD1 SAFB2 SALL2 SALL4 SAMM50 SART3 SCO1 SCRIB SELENOH SF3A1 SF3A3 SHC1 SIN3A SMARCB1 SMC3 SMC4 SMU1 SND1 SNRPD1 SNRPD3 SNX6 SNX9 SON SPCS1 SPIN1 SPIN3 SRPK1 SRPRB SRRM2 SRSF2 SRSF3 SRSF8 SRSF9 SSU72 STRBP STRN4 SUMO1 SUMO2 SUMO3 SUMO4 SUPT5H SYAP1 SYNC TAB1 TACC3 TBCA TBL1X TCEA1 TFAM TFB2M TFG TFRC THOP1 TIMM44 TIMM50 TJP2 TMA16 TMED7 TNPO1 TOMM22 TOMM34 TOMM40 TOP2A TPM3 TPM4 TPR TPT1 TRIM28 TRIP6 TRMT1 TSR1 TWF2 U2SURP UBA1 UBA3 UBE2M UBE2O UBE2S UBE4B UBR4 UBXN7 UCK2 UQCC2 UQCRC1 UQCRQ VAMP8 VASP VDAC1 VRK1 WDFY1 WDHD1 WDR12 WDR18 WDR3 WDR46 WDR5 WDR75 WDR82 XAB2 XPO7 XRCC5 XRCC6 ZMYM2 ZPR1 ZYX

Column: NIHMS882628-supplement-supp5.xls-Downreg-Biol-2-Unnamed_1
Caption: The list of proteins differentially expressed between iNC-01 and SB5-MP1 is shown in **Supplementary Table 5 (a–f)**
Genes (179): ACAT1 ADAR AIF1L ALDH2 ALDOB ALYREF AP2A1 AP2A2 AP2B1 ARF4 ARF5 ATAD1 ATG4B ATP5PO BACC1 BAG2 BAG6 BCAT1 BZW2 CAB39 CALB1 CALB2 CCAR1 CDK13 CDK17 CDK18 CDK2 CDK6 CDK9 COPG2 COPS8 CPSF2 CPT2 CREB1 CSTF1 CTBP1 CTH DCTN3 DDX46 DECR1 DFFA DNAJC19 DNM2 DSG2 EIF3F EPHA1 ERO1A FKBP2 FKBP8 FLOT1 FUBP3 G6PD GGH GLOD4 GLYR1 GNAL GNAS GNAT1 GNAT2 GNAT3 GNPNAT1 GNS GRHPR GSTM2 GSTO1 GSTZ1 HAT1 HEBP2 HMGN1 HSDL1 HUWE1 IKBKG IMP3 IMPA1 IRGQ ISCA2 ISG15 KDM3B KIF22 KIF2B KIF5A KLC2 KYAT3 LAMP1 LSM12 LYAR MAP1S MLEC MMS19 MPI MRM3 MRPL58 MSI2 MSMO1 MT-CO2 MTA1 MTFP1 MYL9 NELFB NELFE NFYB NLE1 NLRP2 NOL11 NPRL3 NRDC NSUN5 NUCKS1 NUTF2 PAIP1 PAK1 PAK2 PAK3 PDCD5 PGP PNO1 PNPT1 PRAF2 PSME2 PSMG2 PTBP3 PTCD3 PTMA PTPA PYCR2 RAB21 RAB2A RAB43 RABL6 RALA RBM12 RBM47 RCN1 RFC5 RGPD3 RGPD4 RO60 SARNP SCP2 SCPEP1 SFXN1 SMC2 SMYD5 SNW1 SNX1 SRP14 SRP19 SRP54 SRP68 SRSF4 STAT3 STT3A SUGP2 SYMPK TBCD TIMM23 TMED5 TMOD3 TPM2 TRA2B TRRAP TTC38 UBE2C UBE2K UBXN1 UCHL3 UFM1 UGDH UQCRB UTP15 UTP18 VAT1 VSX2 VTA1 WDR44 WDR70 XPO5 XPOT XRCC1

Column: NIHMS882628-supplement-supp5.xls-Upreg-Both-Unnamed_1
Caption: The list of proteins differentially expressed between iNC-01 and SB5-MP1 is shown in **Supplementary Table 5 (a–f)**
Genes (20): BANF1 CDK1 CHMP5 CKAP5 DLD EIF3E GPX4 HCFC1 IST1 LMAN2 MFGE8 NQO2 PAWR PGM1 PYM1 SUMO2 SUMO3 TCEA1 TPM4 UBE2M

Column: NIHMS882628-supplement-supp4.xls-Upreg-Biol-1-Unnamed_1
Caption: is shown in Supplementary Table 3 (a–f) and between H9 and iNC-01 — in **Supplementary Table 4 (a–f)**
Genes (244): AASS ABCE1 ABCF1 ACAA1 ACACA ACLY ACTN4 ADH7 AGK AIMP2 ALDH18A1 ANXA1 ANXA2 ANXA5 AP2A1 AP3D1 AP3M1 APEX1 APOE ARF1 ASNS ATP5MG ATP5PO BOP1 C1QBP CALD1 CAND1 CAPZB CBR1 CBS CCDC6 CCT6A CDC42 CDC5L CENPV CHP1 CISD2 CKAP4 CNN2 COPS8 CUTA DAD1 DDB1 DDOST DDX1 DDX18 DDX21 DDX27 DDX3X DDX47 DDX5 DEK DHCR7 DHRS1 DHX15 DHX9 DKC1 DNM1L DPPA4 DSG2 DUT EEF1A1 EEF1B2 EEF1G EEF2 EIF3A EIF3L EMC7 EPCAM ESYT1 EWSR1 FADS2 FEN1 FLNA G3BP1 GANAB GBF1 GFPT2 GMFB GNA13 GNAO1 GNL3 GPC4 GPX7 GRB2 GRHPR GSTP1 H2AZ2 HBG2 HDAC2 HEBP2 HMGB2 HMGB3 HMOX1 HNRNPC HNRNPD HNRNPK HNRNPU ILF2 IPO5 IPO7 IPO9 ITM2B ITM2C KPNB1 KRT7 KRT8 LARP1 LDHC LGMN LMNB1 LOC102724197 LSM3 MAP4 MATR3 MCM7 MDN1 MGST1 MIF MSH2 MSH6 MT-CO2 MT-CYB MYH10 MYH9 NAA10 NAT10 NCBP1 NEFH NEFL NEFM NFYB NHP2 NME2 NONO NOP58 NRDC NSDHL NUDT21 OAT OCLN OSTF1 P2RY1 PABPC1 PARK7 PARP1 PDCD11 PDIA6 PDYN PGM2 PHB1 PHB2 PLD3 PLIN2 POLR2C PPIA PPP1CA PPP1CB PPP1R3A PPP2R1A PRKDC PRMT1 PRPF19 PSIP1 PSMD3 PSMD9 PSPC1 PTBP1 PTBP3 PYCR2 RAB10 RAB1A RAB34 RAB4A RAB4B RAB5C RAB9A RAD21 RALY RAP1B RBBP4 RBM39 RBM4 RBMX RBPJ RCC2 RCL1 RDH11 RGS11 RHOA RPL14 RPN1 RPP38 RRM1 RRS1 RTCB SAFB SALL4 SAR1B SF3B1 SFPQ SMC3 SNRPD1 SNRPD3 SNX12 SPG21 SRP14 SRRT SRSF3 SRSF7 SSBP1 SSRP1 STAT3 STAU1 SYK SYT4 TAF15 TEX10 THOC6 TIMM13 TJP2 TLN1 TNPO1 TOP1 TOP2A TRAP1 TSR1 TTC23 U2SURP UBE2I UBR7 UHRF1 UPF1 UQCRC2 USO1 VAT1 VDAC1 VDAC2 VDAC3 VPS35 WDR12 XPO1 XPO5 XRCC6

Column: NIHMS882628-supplement-supp4.xls-Downreg-Biol-1-Unnamed_1
Caption: is shown in Supplementary Table 3 (a–f) and between H9 and iNC-01 — in **Supplementary Table 4 (a–f)**
Genes (416): AAAS ACADM ACAT1 ACOT9 ACSL4 ACTN3 ADD1 ADNP ADRM1 AGO1 AGPS AHSA1 AIFM1 AIMP1 ALDH2 ALYREF ANK3 ANXA11 ANXA7 AP2M1 AP3B1 APEH ARAP1 ARPC3 ASF1A ASMT ASPH ATP5MK ATP5PF ATXN10 AURKB BAG6 BCCIP BEND3 BID BOLA2 BROX CALR CAPSL CASP6 CASP7 CCN6 CD209 CD2AP CDK1 CDR2 CDV3 CEBPZ CENPF CENPQ CFDP1 CHD3 CHD4 CHERP CHMP5 CIAO1 CIAO2B CKAP5 COA4 COPG1 COPS4 COPS6 CORO7 COX5A COX5B CPNE3 CPSF1 CPSF2 CRKL CSDE1 CSN3 CSTF2 CTBP1 CTDP1 CWC27 DCTN1 DCTN2 DCTN4 DCUN1D1 DDAH1 DDAH2 DDI2 DDX23 DDX46 DDX52 DHFR DHX36 DLD DOHH DPY30 DR1 DUS4L ECH1 EDC4 EIF2A EIF3E EIF3H EIF3J EIF3M ELP1 ELP2 EMC1 EMD EMG1 ENY2 EPHA1 ERBB2 ESF1 ESRP1 ESRP2 ETFB ETHE1 F11R FANCC FDPS FHL2 FKBP3 FKBP5 FKBP8 FLOT1 FOXR1 G3BP2 G6PD GALK1 GCSH GFM1 GGA1 GGA2 GIGYF2 GINS4 GLDC GMEB2 GPD2 GSPT2 GSTO1 GSTT1 H1-10 HACD3 HADHB HAO1 HBS1L HCFC1 HDAC1 HGS HINT2 HK2 HKDC1 HLTF HPRT1 IDE IDH3A IGF2R IPO4 IRGQ ISOC1 IST1 ISYNA1 ITGAL ITGAM ITPK1 KDM1A KDM3B KIF11 KIF2C KIF5A KIF5B KIF5C KIN KLC1 KNOP1 KRT35 KRT36 KRT38 KYAT3 LAMC1 LARP4 LAS1L LETM1 LMAN1 LMAN2 LMNB2 LPP LSM2 LUC7L LYAR MACF1 MANF MAP1B MBD3 MCCC2 MCM6 MCMBP MEX3D MFGE8 MLEC MOB1A MOB1B MRE11 MSRA MTA1 MTA2 MTDH MYL9 NAA15 NAA50 NACA NACC1 NCDN NIT2 NLE1 NLRP2 NME7 NOA1 NPC2 NPFFR2 NPLOC4 NPM3 NRBP1 NSF NTPCR NUBP2 NUCKS1 NUFIP2 NUP35 NUP50 NUP62 NUP88 NUTF2 OGA OGDHL OGT OLA1 OPA1 OXSR1 P4HA1 PABPC5 PABPN1 PAIP1 PAIP2 PAK1 PAK2 PAK3 PAWR PBDC1 PCCB PDXK PEPD PFDN6 PGM3 PGP PLEC PLIN1 PLIN3 PLK1 PMPCB PNMA1 POLR1C POLR2D POMP PPM1B PPME1 PPP1R12A PRPS1 PRPS2 PRRC1 PSMD4 PSMD5 PSME1 PSME2 PSMF1 PTK2 PTPA PUS7 PWP1 PWP2 PYGB PYGL PYM1 QKI RAB13 RAB2A RAB2B RAB5A RAB8B RABL6 RALA RBBP7 RBM10 RBM12 RBM22 RBM27 RCOR2 RFC2 RFC5 RGPD1 RGPD2 RGPD3 RGPD4 RGPD5 RGPD8 RHEB RHOT1 RIC8A RIF1 RNF20 RNF40 RO60 RRP1B RSU1 RWDD1 RYR3 SAFB2 SALL3 SAR1A SCFD1 SCRIB SEC13 SET SGTA SKIC8 SKP1 SLIRP SMAD4 SMC1A SMC2 SMYD5 SNRPA SNW1 SNX5 SNX6 SOCS5 SON SPC24 SPIN1 SRP54 SRP68 SRRM2 SRSF5 SRSF6 SRSF8 SRSF9 STAG2 STAT1 STK24 STK25 STMN1 STRBP SUGP2 SUMO2 SUMO3 SUPT5H SUPT6H SURF6 SYMPK TACC3 TBCA TBCB TBL3 TBR1 TCEA1 TCEA2 THOP1 THY1 TIA1 TIAL1 TIGAR TIMM44 TIMM50 TLR3 TMED9 TMOD3 TMX1 TNIK TOMM22 TOMM40 TPD52 TPD52L2 TPT1 TRIP6 TRMT1 TTYH2 TWF2 TXLNG UBA3 UBA6 UBE2C UBE2K UBE2M UBE2O UBXN7 UCHL5 UFSP2 UMPS UQCRH USP18 VAPA VAPB VBP1 VPS29 VPS4B VRTN WBP11 WDFY1 WDR43 WDR53 WDR6 WDR77 XPOT XRN2 ZC3HC1 ZFR ZMYM2 ZMYM3 ZPR1 ZW10 ZXDB

Column: NIHMS882628-supplement-supp4.xls-Upreg-Biol-2-Unnamed_1
Caption: is shown in Supplementary Table 3 (a–f) and between H9 and iNC-01 — in **Supplementary Table 4 (a–f)**
Genes (366): AAAS ABCD2 ABCE1 ACACA ACAT1 ACLY ACOT7 ADAR AIF1L AIMP2 ALDH18A1 ALDH2 ALDOB ANXA6 AP1B1 AP2A1 AP2A2 AP2B1 APEH APMAP APOE ARL3 ARPC2 ARPC4 ATAD1 ATG4B ATP5ME ATP5MG ATP5PD ATP5PO ATXN10 BACC1 BAG6 BCAT1 BCCIP BTAF1 BZW1 BZW2 CAB39 CALB1 CAP1 CAPZB CARM1 CBR1 CCAR1 CCS CCT6A CDK1 CENPH CIRBP CISD2 CLIC1 CLIC4 CLU CMC2 COPA COPG2 COPS4 COPS8 COX5A CPNE1 CPSF1 CPT2 CREB1 CRK CSDE1 CSNK2B CSRP2 CSTF1 CSTF2 CUTA CYB5A DAD1 DCAF7 DCTN2 DCTN3 DDAH2 DDB1 DDOST DDX23 DDX46 DDX5 DECR1 DFFA DHX15 DHX36 DHX9 DNAJC19 DPP3 DPPA4 EEF1B2 EEF1G EEF2 EIF2A EIF3A EIF3B EIF3C EIF3F EIF3H ELAVL1 EPHA1 ERO1A ESYT1 ETFA FADS2 FAF2 FAS FEN1 FKBP2 FKBP5 FKBP8 FLOT1 FNTA FSCN1 FUBP3 FUS G6PD GALK1 GCN1 GFPT1 GGH GLOD4 GLRX3 GLYR1 GNA13 GNAL GNAT1 GNAT2 GNL3 GNPNAT1 GPC4 GRHPR GRWD1 GSPT2 GSTM2 GSTP1 GSTZ1 GTF2I H1-10 H2AZ2 HADHA HADHB HAT1 HEBP2 HMGA1 HNRNPF HNRNPK HNRNPM HSD17B10 HSPA8 HUWE1 HYOU1 IKBKG IL3RA ILF2 ILF3 IMPA1 IPO4 IPO5 IPO9 IRGQ ISYNA1 JPT1 KDM3B KIF1A KIF22 KIF2B KIF5A KIF5B KLC2 LIN7C LMAN2 LMNB2 LSM6 MAP1S MAT2B MCM3 MCM6 MCMBP MFGE8 MIF MLEC MMS19 MOGS MPI MRPL58 MSH2 MSI2 MSMO1 MT-CO2 MT-CYB MTCH2 MTFP1 MYO1B NAA15 NAMPT NASP NELFB NFYB NLE1 NME1 NME2 NOL11 NOLC1 NOP2 NPM1 NRDC NSA2 NSDHL NUCKS1 NUDC NUDT21 NUP35 NUP50 NUP93 NUTF2 NXN OTUB1 OXSR1 P4HB PABPC3 PABPN1 PAK1 PAK2 PARK7 PCBP1 PCBP2 PCNP PDCD4 PDCD5 PDCL3 PDIA4 PEBP1 PELP1 PFDN2 PLD3 PMM2 POLDIP3 POLR1C PPIB PPP1CA PRAF2 PRDX2 PRDX4 PRDX5 PRMT1 PSMD1 PSMD2 PSMD5 PSMD6 PSME1 PSMG2 PSPC1 PTBP1 PTCD3 PTH2 PUF60 PUS7 PWP2 RAB10 RAB13 RAB15 RAB21 RAB7A RABL6 RAD21 RALA RALY RAN RAP1A RAP1B RBBP4 RBM12 RBM14 RBM17 RBM25 RBPMS RCC2 RCN1 RFC2 RFC4 RFC5 RGPD3 RGPD4 RGS11 RHOC RIDA RO60 RPN1 RRP12 SAE1 SAFB SALL2 SAR1A SARNP SCP2 SCPEP1 SCRIB SEC13 SFXN1 SKIC8 SLIRP SMC2 SMYD5 SNW1 SNX1 SNX12 SNX5 SPTBN1 SRP14 SRP19 SRP54 SRP68 SRRT SRSF4 SRSF6 SSRP1 STAT1 STK25 STMN1 STT3A SUGP2 SUGT1 SYMPK TBCA THOC6 THY1 TIA1 TIAL1 TIMM44 TKT TLN1 TMED5 TMOD3 TMX1 TOP1 TPD52 TPD52L2 TRA2B TRIM71 TRMT1 TSFM TTC38 TUFM U2AF1 U2AF2 UBA1 UBE2C UBE2I UBE2M UBE2N UBE2S UBXN1 UFM1 UGDH UMPS UTP18 UTP3 VAT1 VDAC2 VDAC3 VSX2 VTA1 WDR44 WDR70 WDR74

Column: NIHMS882628-supplement-supp4.xls-Downreg-Biol-2-Unnamed_1
Caption: is shown in Supplementary Table 3 (a–f) and between H9 and iNC-01 — in **Supplementary Table 4 (a–f)**
Genes (256): AASS ACAA1 ACAD8 ACTN4 ADRM1 AGPS AGTRAP AHCY AHSA1 AIMP1 ALDOC ALYREF ANXA1 ANXA11 ANXA2 ANXA3 AP1M2 AP1S2 AP2M1 AP3D1 APOO ARL2 ARPC3 ASNS ASPH ATP5MK BAG5 BCAS2 BID BLOC1S1 BOP1 BTF3 C1QBP C6orf58 CALU CASP3 CAV1 CBR3 CCDC6 CCN6 CDC37 CDC5L CDS2 CEBPZ CHD4 CHMP5 CHP1 CKAP5 CLPX CNOT7 CNPY2 COPG1 COPS6 COTL1 CSE1L CUL1 CWC27 DCUN1D1 DCXR DDAH1 DDX18 DDX24 DDX27 DDX42 DDX50 DDX52 DEK DHX30 DIS3 DKC1 DLD DNMT1 DR1 DSG2 ECI1 ECI2 EHD4 EIF1 EIF1B EIF3D EIF3E EIF3G EIF3K EMC2 EPN1 ETFB FABP5 FBLL1 FLNC FXR1 G3BP1 GATM GET4 GFAP GLRX5 GMFB GNAI1 GNAI3 GNAO1 GPD2 GRB2 GRSF1 GSTK1 GSTO1 GTPBP4 HCCS HDAC1 HELLS HK1 HMGA2 HMGB1 HMGB2 HMGB3 HNRNPR HPRT1 HSDL2 HSPB1 HSPB8 IDI1 IMP3 ITPA KIF11 LAMC1 LAMP1 LARP4 LDHB LDHC LETM1 LOC102724197 LRRC1 LSM2 MAP1B MBD3 MCCC2 MCL1 MDN1 MOB4 MRTO4 MTPN MTX2 MYG1 MYH11 MYH9 MYO1C NAA38 NACA NEFH NEFL NEFM NHP2 NLRP2 NOC2L NPC2 NPLOC4 NPM3 NSUN2 NTPCR NUCB1 NUP54 OGA P4HA1 PAM16 PARVA PFDN4 PFDN5 PGM2 PIGU PIN1 PLEC PLIN1 PLIN2 POLR2B POLR2D PPIA PPM1G PPP1R12A PPP2R1A PPP4C PPT1 PRPS1 PRPS1L1 PRPS2 PRRC1 PSME2 PTMA PYCR2 PYGL PYM1 RAB3A RAB9A RAC1 RAC2 RAC3 RBM4B RBM8A RCC1 RCN2 RHOB RHOT2 RNF20 RPL14 RRAS2 RTN4 RWDD1 SAFB2 SAMM50 SART3 SCFD1 SCRN1 SF3B5 SGTA SNRPD1 SPIN1 SSBP1 STAU1 STRAP STX7 SUMO2 SUMO3 SUMO4 SURF4 SYAP1 SYT4 TBL3 TCEA1 TIMM23 TIMM50 TMED9 TMX2 TNPO3 TOMM22 TOMM40 TOP2A TPM3 TSN TWF2 TXNL1 TXNRD1 UBA3 UBA6 UBC UBL4A UBR7 UBTF VAMP2 VAMP3 VBP1 WDHD1 WDR12 WDR5 WDR82 XPO1 XPO7 XRN2 ZMYM2 ZYX

Column: NIHMS882628-supplement-supp4.xls-Upreg-in-Both-Unnamed_1
Caption: is shown in Supplementary Table 3 (a–f) and between H9 and iNC-01 — in **Supplementary Table 4 (a–f)**
Genes (75): ABCE1 ACACA ACLY AIMP2 ALDH18A1 AP2A1 APOE ATP5MG ATP5PO CAPZB CBR1 CCT6A CISD2 COPS8 CUTA DAD1 DDB1 DDOST DDX5 DHX15 DHX9 DPPA4 EEF1B2 EEF1G EEF2 EIF3A ESYT1 FADS2 FEN1 GNA13 GNL3 GPC4 GRHPR GSTP1 H2AZ2 HEBP2 HNRNPK ILF2 IPO5 IPO9 MIF MSH2 MT-CO2 MT-CYB NFYB NME2 NRDC NSDHL NUDT21 PARK7 PLD3 PPP1CA PRMT1 PSPC1 PTBP1 RAB10 RAD21 RALY RAP1B RBBP4 RCC2 RGS11 RPN1 SAFB SNX12 SRP14 SRRT SSRP1 THOC6 TLN1 TOP1 UBE2I VAT1 VDAC2 VDAC3

Column: NIHMS882628-supplement-supp4.xls-Downreg-in-Both-Unnamed_1
Caption: is shown in Supplementary Table 3 (a–f) and between H9 and iNC-01 — in **Supplementary Table 4 (a–f)**
Genes (76): ADRM1 AGPS AHSA1 AIMP1 ALYREF ANXA11 AP2M1 ARPC3 ASPH ATP5MK BID CCN6 CEBPZ CHD4 CHMP5 CKAP5 COPG1 COPS6 CWC27 DCUN1D1 DDAH1 DDX52 DLD DR1 EIF3E ETFB GPD2 GSTO1 HDAC1 HPRT1 KIF11 LAMC1 LARP4 LETM1 LSM2 MAP1B MBD3 MCCC2 NACA NLRP2 NPC2 NPLOC4 NPM3 NTPCR OGA P4HA1 PLEC PLIN1 POLR2D PPP1R12A PRPS1 PRPS2 PRRC1 PSME2 PYGL PYM1 RNF20 RWDD1 SAFB2 SCFD1 SGTA SPIN1 SUMO2 SUMO3 TBL3 TCEA1 TIMM50 TMED9 TOMM22 TOMM40 TWF2 UBA3 UBA6 VBP1 XRN2 ZMYM2

Column: nihms882628.nxml--Identified_exclusively_by_ESI
Caption: and hESC. We found that 23 previously described markers were identified exclusively by ESI-MSe (**Table 2**)  Previously described pluripotency markers (gene names) identified in our study in three stem cell lines: hESC (H9) and hiPSCs (SB5-MP1 and iNC-01) by ESI-MSe, MALDI-TOF/TOF or both. Markers shown in red were up-regulated in both hiPSCs vs. parental somatic cells by ESI-MSe quantificationRIF1SALL4SERPIN B9SFNSMAD3TFR1TPM1TUBB3
Genes (14): APOE APOO BRIX1 CDK1 CTNNB1 GRB2 KRAS MANF MFGE8 MIF NEFM P3H1 RRAS2 SHC1

Column: nihms882628.nxml--Identified_by_both_MS
Genes (19): ADCY2 APC BBS9 BCL9 BCL9L BMP2 BUB1 CHD1 CHD7 CLU CNOT3 CNTNAP2 DAG1 DCX DMD EHMT1 EHMT2 EP300 FAT3

Column: nihms882628.nxml--Unnamed_3
Genes (19): FGFR2 FN1 GAB1 GPC6 GSK3A JAK3 LAD1 MEF2A NR2F6 NRK PIK3C2A PIK3C2B PIK3R2 PXDN RARA RB1 S1PR1 SMAD2 SOX2

Column: nihms882628.nxml--Unnamed_4
Genes (6): SOX15 TBX3 TERT TGFBR1 TP53 WWP2

Column: nihms882628.nxml--Unnamed_5
Genes (18): ACTC1 ACTG2 ALPL CALR CXADR DNMT3B DPPA4 FGFR4 FUBP3 GMFB GNAS GPC4 HDAC2 HDGF LAMC1 LIN28A MAPK1 PRDX4

Column: nihms882628.nxml--Unnamed_6
Genes (7): RIF1 SALL4 SFN SMAD3 TFRC TPM1 TUBB3
